Paper: PMC8744261
Gene lists read by software from the paper's tables and supplementary files (Rummagene). Names were converted to human gene symbols, whatever the organism studied; row order is not kept.

Column: 13046_2021_2203_MOESM4_ESM.xlsx-Sheet1-Unnamed_1
Caption: immunoprecipitation, followed by chemical crosslinking and sequencing of RNA species (RIP-SEQ) was performed in IMR-**3**  Additional file 4. Dataset S3_RNA SEQ HuD shRNA
Genes (2292): PKN3 NT5DC3 DHX8 PBXIP1 TMEM245 TRIM59 TMEM94 RAB3B CCDC138 NUMA1 ATM TBL1XR1 LOX ATAD5 ASPH PODXL2 MTUS1 TXNRD1 MRE11 CTSA SKA3 TAS2R10 KLHL25 NUP214 MICU1 SCAF11 EIF5A ARMC9 PTBP2 MATR3 CDC25C TAS2R30 ANKRD23 NCAPG2 ZNF160 CALML4 ACSS2 E2F2 ZNF367 MIPEP E2F8 GPATCH3 NQO2 P2RY11 TGIF1 SPAG9 CEP55 RNMT USP13 PSMB6 NOM1 EEPD1 SKA1 CWF19L1 SERHL2 SNRPG TMEM243 ZNF850 SIRT4 LOXL2 KIF4A MKLN1 IQCB1 RGS4 CEP97 GK ZNF273 GLA RDH10 PFKFB4 PKM EBP UNC5C NASP DNM3 NFYA ZCCHC17 PILRA NDUFA1 B4GALT2 SMC1A GUCY1A2 KIF18A CANT1 TMED8 GNB4 HIGD1B LRP8 EFNA5 KIAA1958 ARHGAP11B HIPK2 RAPGEF5 ZMYND8 ZNF492 BMF VANGL1 PIAS1 UBE2T ANXA6 FDFT1 HMMR SOX4 B4GALT1 ZDHHC6 CFL1 POLR2B FSCN1 TUBGCP4 PIGW MINAR1 PDZRN3 SRGAP2B EYA3 ECT2 LMO3 TIPE2 SNAI1 KLHL13 DNMT3B GOLGA6L7 LRRC45 MEX3D NACA2 YPEL4 ZNF276 PRKAR2B TOPBP1 DHX40 LIN28B PEG10 H2BC14 ZNF738 GAL3ST4 CSE1L VPS33A NSD2 MCM9 NAT10 KATNAL1 ST8SIA4 ENDOG ARMCX4 RNF122 CLVS2 CIT LPP TNKS LSM3 TPX2 ALDOC ALDH7A1 GAPDH RAB30 IRF2 ALDH16A1 PHF6 PTAR1 GLYATL2 HIVEP2 HSPA2 GNG2 CAD TPH1 POLR2J NUP35 PABPC4 KDM3A KANTR IFIT1B CSRP2 TIMELESS HERC1 DTNA CMSS1 KNSTRN GID4 IPO8 MAP3K11 PTPA MTFR2 ZNF20 ZNF710 TMEM158 RHOBTB3 ACADVL PCNT DNHD1 MYEF2 ST3GAL6 RCCD1 RAB36 FADS1 JMJD7-PLA2G4B SUV39H1 KIF23 DRD4 MARCHF11 IFT140 CENPW ACTR6 EPHB3 TMEM237 ITGAV EXTL3 DENND5A ZNF286A GK5 SFXN3 ACADSB HNRNPH2 PIK3C3 SHKBP1 CDK5RAP2 MRPS28 RTEL1 SLC4A8 MCM7 ZNF267 SUMF1 ARHGAP28 EFCAB7 APOBEC4 PSMD7 ARL17B SLIT3 NES HNRNPA2B1 GRIA2 HADH CCDC134 SGCG DZIP1 MRPL11 UNG SMO PRKX EFTUD2 FARP2 GABRA3 SLC26A2 MORN1 PDS5B ARL6 JADE1 FGF10 IL4R FAM162A CEP85 ATP11C ATP6V1D DLK1 FADS2 PGK1 PDCL RHOXF1 HAUS6 DCLRE1C VASH1 NOXO1 POC1A GNG4 WDR77 TTF2 SRP9 LRR1 NUP62 ZSCAN23 YBX1 PVRIG ZNF684 CD5 SAMD1 NUP188 DPY19L1 FAM13C FKBP5 TUBB3 EFCAB11 MACROH2A1 ZNF665 CCNE2 CEP192 MXD3 LAPTM4A ZNF808 KIF26B LDLRAD4 KCNC1 NEK2 FOSL2 PRP4K STC1 CNTRL KIN ZFP82 NSUN2 CEP152 LSAMP ERVV-1 CPSF6 PSRC1 MBNL2 PNRC1 TBC1D7 CENPI SLC2A4 AGER MGME1 LHFPL2 ZNF552 ARPC5 PFKFB3 SLC25A40 ADK PIF1 POLR2A EMILIN1 ANP32E RC3H1 BRINP1 ITSN1 CSNK2A3 ELAVL4 TEDC2 RIF1 DDX23 TRIM9 LRFN4 RNF26 ZNF534 DOCK5 PTTG1 PPIA MED24 MZT1 HSD17B10 MFSD1 SPA17 WDR35 MAB21L1 TPST2 FCHO2 DVL2 DHX37 SLC12A2 ZNF43 NAB1 KIAA0586 E2F1 MCM8 PGBD5 ALG8 PTPRE ADSS2 TNP1 WDR12 LDLR HNRNPL BHLHE40 FXYD6 PEAK1 MORF4L2 FAM133B NUP93 PURG LRRC40 TUBG1 BNIP3 SEMA5A B4GAT1 LAPTM4B NUCKS1 NOSTRIN PRPF8 APCDD1 TMEM109 COMMD3-BMI1 EPDR1 FBXO21 RRM1 RBM15 ZWINT STAT5A CPAP MAP3K6 ARPC4-TTLL3 GJC1 XYLB RAD54L PASK LIMS1 COX7B KLHL3 SLC26A6 FLVCR1 GRIK3 MGAT5 IL18BP EZH2 NFIB MRPL2 PSMD1 HOOK3 PPHLN1 PSME4 NDNF RAP1B REPS2 CHAF1A TPM3 AP3B1 BRICD5 CKS2 MICAL3 EME1 CNTN2 CCDC50 MDN1 GGA2 EPHA5 EGFR CCNF LIG1 ZNF432 APAF1 ZNF345 ORC6 PTGFRN APOBEC3A SEMA4D IDE NUDT1 TREX1 BUB1 DHH C17orf107 SOCS4 WEE1 PFKP ATP5MC1 ZIC2 TEAD1 UCHL1 AGAP1 APLP1 NUP88 ACRV1 CCDC74A HELLS SLC35E3 SLC5A6 MYO18A PDE3A SPMIP9 GTPBP1 ATRN SYCE3 H3C8 FAT4 ZNF107 CABIN1 CEP20 RAD54B TRAPPC1 ZYG11B CNTLN PRR11 EEIG2 ERCC6L POLG MTHFD1 PAGE2 TMLHE SRPK1 CXCR6 EAF2 TMEM106C PPP5C KLHL2 COX6C ATP6V1H ANKRD36C GET1 NPEPPS SLFNL1 UCP3 ELOVL5 CAPN15 PHTF1 POGLUT3 CCDC74B PLA2G6 GAS2L3 NHLRC2 USP28 NME1 ZNF395 DBI OVOL3 NOCT SLC44A5 LMNB1 HHIPL2 TBC1D22A H3C7 UBA2 MYBL2 CDKN2C H2AC19 CASP8AP2 FAAP24 ZNF92 RAB11FIP3 PHYHIPL KPNA6 C19orf33 FANCG FBN2 CLDN5 LARP7 MRPL50 RNF24 CAMKK2 CRB1 SCARA3 NDRG1 BORA ADH5 H3-3A IDH2 TUBB4B H4C5 ITGB1BP2 TTK HELB LSMEM2 H2BC15 PPAT H4C9 ZNF724 IFT57 MSI2 COPE LYPD6 ZIC5 ENSA CDK1 FJX1 ELAVL2 DOK4 ADGRA3 WDR54 LRRC20 FGD6 STIL MAGI3 ERLIN1 PIK3IP1 GCN1 PSMA7 SMTN NPFF PTPRU KIF2C MED25 MMS22L LMO7 CEP43 POLR1G SLC25A13 PET100 NIF3L1 RCN3 PLN TUBB6 ARRDC4 PDE7A VARS1 PIMREG TMEM64 H4C15 ARHGAP33 CEP295 CEP70 COA1 QSER1 NNT ARL6IP6 EXOSC9 ZIK1 ZNF730 COXFA4 ANKRD34A POLD3 SLC10A5 PSMG1 MOB1A DPYD RASSF3 ZNF124 FANCM RFC3 CEP112 CLCN2 PLOD2 H3C3 UPK3B PPARG MPZL1 STK17B BTAF1 PIH1D1 TEKTIP1 PTCH1 FANCB SNTB2 NELFB ZNF431 MCM10 DDIAS H2AC15 SCN5A CBX5 SCLT1 CDK2AP1 CLCC1 SS18L2 DCUN1D4 MCOLN1 DNA2 ACOT6 MTBP SEMA3A FZD4 DYNC2I2 TMEM170B OSBPL8 WASHC5 PAXIP1 SUSD5 AVPR2 CYFIP1 HROB GFRA2 TROAP ABCC9 RANGAP1 ADAMTS2 MAN2A1 NOC3L TBC1D9B STOM TMEM120B ZNF789 SMAD7 PHC3 ZNF217 AGO3 IQGAP1 ATP11B CALM2 KCTD9 ACOT7 SOX11 COX4I2 H2BC12 PIGN MYCN TOMM5 CTNND1 SNX25 GCAT H3C13 ATG2A H4C1 FOXN2 PTCHD4 ARPC1A PRRT2 DERA ABCB8 MBOAT2 NFKBID USP37 HMGB1 CCNB2 TICRR NUP107 IQCN AMDHD2 PRORP DSN1 KIF20A AFF2 OPN3 PLOD3 YPEL1 RAD21 PPIF GALE TENT4A AHNAK IDI1 ZNF483 TMOD3 H4C3 RAD18 KANK2 EBF1 SPIDR VPS13B TFDP2 PSMD14 PIK3R3 RASGRP1 SLC9A5 ZNF157 HNRNPU ARID1A GPI ASIC3 ASPN PPA2 MAK ERCC6 ZNF484 GINS2 ABHD14A NFIA SKP1 KNL1 ZCCHC14 CTNNBL1 POLR3K RRP1B NCAPH IFT25 RBBP7 ZNF577 UBN2 HAUS3 ZFP36L1 DUSP16 PRKD3 AARS2 KPNA2 GSTP1 TAS2R19 BRD8 UBL5 RPP30 DIAPH3 EPB41L2 CEP295NL CADM1 MCM4 PNN ACTL10 CBLN1 POU5F1 PM20D2 USP11 ZNF266 MUC20 ACBD7 TRIM74 CLIC1 ZNF480 TRHDE SKIDA1 ANOS1 ISL1 CCP110 LAS1L FMN1 EFHC1 LRRC8A DEPDC1 HDAC9 CNNM4 PPP1R1C DRC5 SEMA6C EDC4 RPGRIP1L DYNLT2B SIPA1L1 CASTOR2 VCAN ZNF519 MYBBP1A CPNE3 ANO6 ZNF761 CHEK1 INCENP LDHA TMEM98 SLC1A3 FAM219A ADGRL2 NUFIP1 TACC3 CETN2 RHNO1 GTF2A1 TAGLN ZDHHC12 CCL27 SORBS2 DSCC1 SC5D SHC3 RAB34 AURKB DHRS1 METTL15 RTF1 EYA4 ZWILCH GUCY1B1 CDC5L WDR33 MIS18BP1 FAM120C PCDH8 LRRTM1 KCNH7 P2RX2 CAVIN4 TMBIM6 TIMM10 PTPRG ATRNL1 DPYSL2 BRME1 H2BC18 ADCY3 LTB4R2 WFIKKN1 ZBTB41 ATP6V1E1 ERV3-1 TSSK3 MPDU1 IRF7 ECE1 RPH3A BUD23 PROS1 NUP155 MEIS2 SRSF1 POLA2 BMS1 RECQL ANKRD9 HILPDA SYT15 RPAP1 SLC25A41 SQLE MTCL3 CEP290 NAGA MME MIS18A SLCO4A1 DDN ADAMTS4 ZFHX4 POLE UBE2C FABP5 GARNL3 CEP135 S100G PSMC2 UQCRC1 C4orf46 LRP11 SRSF11 SPTBN1 PPME1 NUSAP1 GINS3 HBM CHM VPS11 C2CD3 MAT2B KLF12 CTTN MVK AQP11 ARMCX5 LRRC37A2 CD47 C1orf54 CHEK2 NDUFA3 APOO TTC32 PPFIA4 MLXIP GAN CENPV ORC3 RABL2B CNOT6L CDKN3 ZCCHC12 SAMD11 THOC3 CENPQ MACF1 SGO2 VRK3 SEPTIN11 CEP128 GEM TIMP2 SMARCC1 TCEAL9 PMCH RNF103-CHMP3 PARP4 NDE1 FN1 SLC27A3 ZFHX3 ZNF69 IPO11 ADGRL3 SLC36A4 AMOTL1 H2BC9 NEDD9 LNPK UBE2S PIK3R4 MRPS6 CIART HMGB3 UNK TUB RAP2A GPR137B ZNF521 IGIP ZNF736 CADM4 CENPO MICOS10-NBL1 PCMTD1 RTL5 FASN EIF4EBP2 HTT C1D ENTREP3 C18orf54 UNC5A MYRIP SLC7A14 KIAA2013 TSSK6 SPDYE5 ANKRD36 NAPRT CASP3 ZNF93 DEGS2 DIP2B AKR7A2 CGNL1 LIN54 HNRNPD FASTKD4 XKR5 GLCCI1 CADPS C14orf132 FARP1 LRCH1 EBNA1BP2 CENPU PABIR2 RFC5 COG7 NRM H1-5 SORBS1 MLLT11 UTP20 DNAAF9 RTTN TUBB2A MYBL1 GALNT17 MAML3 DCBLD2 ZNRF3 DOCK4 ANKHD1-EIF4EBP3 BRIP1 CCDC34 UTP18 ELOVL6 UHRF1 PMFBP1 AOC2 INSIG1 NUF2 KNTC1 EID2 MTAP DCK MAMLD1 TNRC6B NF2 WDR62 LIX1L CENPL ANKS1B METTL4 BAG6 LRRTM2 DKK1 STMN1 IGF2 H4C8 ACSL3 UQCC5 DCAF16 ABCD2 H2AC18 ZNF138 ZNF595 MAPKAPK5 ANKRD18B NEIL3 ATL1 ARID1B CREB5 TMEM107 TLX2 ATP6V1C1 MTMR11 PTX3 OXTR TK1 KIF3C ATP5MF GPR137C ERVH48-1 AKAP12 TIPE1 SMCHD1 MELK MOSPD3 TNRC18 DNMT1 STX2 SYNM NF1 SHPRH RETREG2 RANBP1 ILF3 HAT1 KYAT1 ENDOD1 HSD17B12 PAICS KCNN2 DIAPH1 RTKN2 RDM1 CDC20 GPATCH2L BZW1 DYNLT1 CSRNP3 DCTPP1 PPP2R1B POC5 TTC39C GPN3 KIAA1549L ATP6V0D1 MUC19 ZNF701 UBC FBXO43 GTF3A RORB PRDM15 TMEM266 LIN9 CDC25A DRC10 MYH9 ACTN4 TMEM31 ECI2 SLC16A10 HEY1 UCHL5 LPIN1 ARL6IP1 SF3B3 S100A1 SMN1 ZNF224 HNRNPR PLXNB2 ZNF682 IFT74 OBI1 GTF3C1 EIF2AK4 MCM6 PREP MMP24 PBX1 ID3 BCLAF1 FIGNL1 FRMD6 ALDOA SPC25 SATB1 CENPK FANCL ITGA9 CALD1 NAP1L4 SEMA7A PSD3 CEP57L1 SLC2A1 F2R AP3B2 AFF1 NDST1 TCERG1 ANKRD40CL RASA3 CCDC144A OIP5 POU3F2 ZNF347 NOD1 H2AZ1 MAP2K6 AMOT SCARB1 FANCI PLK4 LCORL H2AC13 ZNF888 ANKRD13B PRKCE AGL HSD3B7 ATP2A1 ZC3HAV1L CENPN ABHD5 HK1 OMD EXT1 ZAR1 BAZ1A CDCA2 EHMT1 RPA1 NME7 NDUFAB1 TTC31 NUP54 E2F3 GALR3 SLC4A7 DYDC1 ZNF750 PCNX1 PDK2 PCLAF DPYSL5 PRDX3 HPS3 SYN2 NEXMIF MSL1 CHD3 CXXC1 IGSF9 MTF2 CLDN20 STAG2 CKAP5 LARS2 DAAM2 ATP2B4 HAUS8 DYNC1H1 SNRPN NEMP1 TNPO2 PBX3 LGR4 KIF18B INTS9 POLA1 ADPRHL1 PEBP1 NADSYN1 SUPT16H CDAN1 TPGS2 IQCE TBK1 HJURP SCUBE3 GLS LLGL1 TEX19 TPI1 LGR5 MUC1 CENPE ADAM10 CEP162 ONECUT2 TMEM74 TRIM36 PCDHGA6 TRIO TMEFF1 PBK CACNG5 TTC3 FDXACB1 SMIM18 ST6GALNAC5 SLC41A1 LTB4R NUP153 GPR146 BRCA2 CTSD SAPCD2 DPP3 FAM229A FLNB CACHD1 PRH1 PPP2R5D SNRNP48 NDUFS5 SOX5 BCL2L11 ESPL1 UAP1 WDHD1 YJEFN3 TNFSF18 GBX1 TOP2A ACTL6A PRPS1 ADAMTS10 SNRNP70 WDR76 RNASEH2B DHCR7 SLC2A13 DLX6 PGAM1 SCN9A MYO9B CROCC PHOX2A CENPA TAFA5 ASPM MDC1 MLLT3 KIFC1 CA9 SV2C SART3 PARPBP SRGAP2C XRN2 LARGE1 CCNA2 SLC1A2 H3C2 COQ2 CCDC160 BSN COLGALT1 GGH CACNA2D1 ACSL4 ARHGEF39 FXN PHTF2 FBLN1 NLGN2 CHML GYS1 DRD2 GSR RUMY1 HOXD10 SYT16 RICTOR KIF24 ZNF121 HSD17B7 NOP16 XRCC2 SUV39H2 DHX29 PVALEF STIM1 DDI2 IPPK SPRING1 RNPEP TNPO1 CCDC18 CRYBA1 HASPIN DYDC2 HNRNPA3 DBF4 MKRN2OS YWHAQ SLC8A1 SMAD3 ZNF292 HAND2 JAK1 GNG5 SLMAP APOBEC2 KLF7 PRDX2 PDK3 FEN1 GAP43 NEMF FOXP1 STXBP5L SAMHD1 NDUFB3 C5orf34 SLITRK5 H2AC20 HDAC10 MRPL39 PRKDC NOC2L POMP LY6G6C GLE1 P3H1 ACKR5 KIF20B SPAG5 HSDL2 TMEM89 DNAJC12 RRM2 IFT172 NDC80 SLC25A24 GET3 LRRC8C MRM1 JPT1 HEXA SASS6 C1GALT1C1 ZC3H6 KIF14 PPY TNIP1 H2AC12 C1orf159 CBX3 HSPE1 CXCR4 UBA1 H3C1 TXNIP GNRH1 POLR2F DDX46 TRIM37 SSH2 ROR2 ALYREF SOD1 CYB5R4 CMTM1 HLTF RELL1 LRRC37B MAP4K5 GEMIN5 CMPK2 SRGAP2 ATP1B3 BARD1 CKLF SGO1 ANKAR SLC16A4 SLC6A6 NUDT21 SH2D3C INPP4A KIAA1217 HSPB9 RBPJ ENTPD1 CKAP2 HNRNPDL RNFT2 RORA MDH1 TMEM35A DIPK2A NUP210 FANCA RBPMS APBA1 RPS27L PHIP MCM3 ZNF184 TLN1 FAM161A DDB1 CEP120 FAXDC2 C2orf69 H2BC3 GEN1 PRSS35 PINLYP CNN3 NCAPD3 FGFR2 LRP3 CEP44 SHMT1 RBBP4 KITLG CTDP1 ASAP2 HMGCS1 PSMG4 C11orf96 DLGAP5 ELF1 AAMDC TRAIP SLURP1 ZNF845 INTS2 UFD1 MKI67 ACLY NOL4 TTF1 MVD ZNF530 H2BC21 ZGRF1 TMT1A NDUFA9 AFAP1 GLUL EFS PKMYT1 MMD TMEM255A TRPV1 TMEM151B POLR2J2 SAP30 CDC6 CYB5B ENOSF1 NKX3-1 BCL2L15 ELOVL2 TNFRSF13C LPCAT1 DDX39A CLASP1 PSMB2 PRDX6 NUP133 RUMY3 PLSCR1 TUBA1C VPS35 DDTL ZNF680 VSNL1 CAV3 KLHL15 RPA3 HCFC1 GFOD2 ZFC3H1 VDAC3 LGI2 RBM33 TMEM178B GLI2 ACACA PLAC9 ADAMTS20 ANAPC1 TANC1 FUNDC1 SMC2 ABCC1 GALNT12 NID1 HECA MYCBP TXN MARVELD1 CCNB1 VASH2 NNAT TLX3 TLNRD1 TAF4B ASXL1 NPAT LRIG3 TSPAN5 LSM6 ACKR4 ADM CHAF1B CKAP2L IGFLR1 TAF5 PCNA GLIS1 MAP3K4 DNAAF5 HSPA4L TCF15 MPHOSPH9 ZNF704 TXNDC17 NETO2 SOD2 PAQR9 MAN1A1 ARSK DQX1 INTU NCALD RCBTB1 DLGAP2 DPY19L2 H2BC13 IGF2R DPYSL4 PGRMC1 HNF1A PLS1 ERCC3 BCL2L12 CLSTN2 SPC24 PGM5 CKS1B CORO1A OCLN EXOC8 CHTF18 H2AX LAMC1 GPR63 KRTAP5-1 H2AZ2 FTCD DBF4B DHX9 SCML2 E2F7 TRPC1 LAMA1 H4C13 UBR7 CEP78 FMC1-LUC7L2 CLUH BLTP2 PUM3 ARHGEF7 DOK3 SYNPO2 HMGB2 PAPSS1 RFWD3 RSKR KDM1A CENPC XRCC6 NEFL DOCK10 GAB1 ERICH1 GINS1 CCDC62 SLC7A2 TLN2 VPS13A FCHSD2 UBAP2 MSMO1 BLM DPM3 ATG9B SCLY PSMB10 KLF6 ESCO2 FOXM1 RBAK-RBAKDN FKBP11 PCDHGA12 SIAH3 GALNT2 MAD2L1 PCGF6 PTPN18 BIVM-ERCC5 CIBAR1 ATP13A3 SLF1 SOX2 UQCRQ NUDT11 PDE4B MSS51 AURKA NLGN4Y MBNL3 CRYBG3 EXOSC10 SEMA6D SCML1 TTI1 MIA SYNC ELAC2 SLCO5A1 SPATA13 KIF15 DDX47 SVEP1 H2BC17 CCSAP CARHSP1 CDCA4 HEG1 THOC2 USP31 TBX3 XPO5 PRPS2 UBE2O SESTD1 ADM5 SMAD6 ACRBP IDI2 DACH1 DEK NREP ATAT1 NCAPG INTS1 CDKL1 POLQ PRKACA TMEM123 PRDX1 BLOC1S3 CYP51A1 MAOA LAYN ALDH18A1 EID3 GRWD1 PFKL PLXNC1 DGKB P2RX7 PSMC3 USP49 TOP2B RFC2 SLC7A7 AMIGO2 DCPH1 MSH2 H4C4 HES7 LSS PRRT1 GBE1 NAIP PRC1 DPYSL3 TMEM265 SPG7 METTL8 ALG10 YWHAH FANCD2 ABHD3 SCAMP1 FMN2 BRCA1 FERMT3 EZR NEK6 TUBA1B RACGAP1 NELFCD SLC39A10 CCDC88A RCC1L LPCAT4 SLC10A4 SERTAD2 MBD5 SPDL1 INSYN2B SETBP1 SYNE3 POLE2 GMNN PITPNM2 DCHS1 PPIP5K2 CHRM2 SYNE2 IQGAP3 CNTROB SLC5A3 TONSL PSIP1 ST6GALNAC3 TFAP4 SACS IGF1R GUCD1 POLD1 SPTAN1 CDC23 AMPH KNOP1 GDPD3 ZC3H13 SUPT20HL2 SCFD2 CCDC150 PHF19 HMG20B RELT PIERCE1 RMI2 ENO2 STARD9 NEDD4L CDC27 POLR2K TMSB10 RHOBTB1 ATRX MCU BTN3A1 CCER2 HDGF LXN FOXN4 CORO1C SEPHS1 NHSL2 SRRT DHFR FOCAD NIBAN2 RNF151 DYNC2H1 MC1R EGLN3 GCNT2 DCAF5 LHB NLN ODAD4 TMPO GPR87 SEC61A2 MYO1E SH3GL3 CCDC14 CENPF MCUB GOLGA8A ALMS1 ATP5IF1 PCDHGA11 BGLAP PFAS RCC1 DHX15 BIRC5 TFRC NODAL PLCG1 ACYP1 ALDH9A1 NRARP H2AC4 IFT122 CACNB4 CCT5 STON1 SMG1 CDCA5 ZNF652 MAP3K20 SAMTOR RNF168 RMI1 DCP2 NDC1 PIGBOS1 CTSV FBXO5 KLHDC3 GPR161 MYL6 CD247 NTAN1 SRI DESI2 DDHD1 GPR85 DIXDC1 ASB13 MTCH2 FSTL1 TRAF2 TBC1D4 AFG1L ESYT1 PBLD PHOX2B TUBA1A ROR1 SLC38A7 GRB10 B3GNT5 SLF2 PWP2 WDR81 KLHL7 C1QTNF6 SFPQ CEMIP2 MYT1L MASTL RBM41 GNAI1 GTF3C2 GPRC5A SAFB SBK1 RASL11B GNPAT PARP1 PLOD1 ARHGAP19 DENND11 TBC1D31 LBR SLAIN2 HUNK DDAH2 NBN GEMIN4 RIMBP2 DTL SPATA33 SLC35G6 TEX15 LIPT2 VEGFD RUMY4 TLCD3A SACK1D ASF1B H2BC11 SMARCA4 ARHGEF17 METTL3 TRIP13 TAMM41 ZNF141 MPIG6B SOX10 HAUS7 STK3 LRP4 TDP1 ATAD2 ACSS1 TBCD ATG14 RFC1 TCTN2 PTPRF LONP2 SLC25A10 RNASEH2A ST8SIA2 ITPKB STON2 ARMH4 TCF19 NSDHL HEATR1 SNX8 CBX1 PSMD2 XRCC5 SMPD4 PCDHGA9 SLC16A3 NEURL1B IGFBPL1 CAND1 DAZAP2 UROD HMGXB4 ZNF486 NXN BAMBI LIX1 PMPCA ZBTB44 MYO1B N4BP2 PPIH CUTA BNC2 AMH NUP205 IGF2BP1 AS3MT FDPS ATP1A1 IFT81 STX1B HNRNPM NDUFB8 TJP2 RPL39L ANLN LCTL C21orf58 LIMK1 ZNF626 CA12 BOC UMPS AP2B1 CSTF3 RTL9 KIF21A DLG1 CENPH ELK3 ARHGAP11A NPEPL1 RHBDL3 CDCA7 RALGAPA2 NEDD1 FUT9 B4GALT5 CDC7 RBM12B CDCA3 INTS6L NPTX2 OXCT1 DAPK1 COL4A1 ING1 MED11 UBE2E3 SLC2A8 COQ8A MAGOHB PAX5 MGAT5B PA2G4 EHBP1L1 LIG3 DHCR24 MAP2K1 COMMD4 ULK1 REM2 CDK2 PCF11 PDE3B RECQL4 FAABTP DHRS11 COX6B1 PBX4 NRP2 EXO1 ACO2 STARD4 G2E3 RBMS3 POP1 ZNF714 OTULIN DCAF7 B4GALNT3 DLAT KDM2B HAUS1 CTSF NET1 SHCBP1 FIGN IL17RD PRIMA1 B3GALNT2 SNRPB MYB GALNT18 FOXO3B PRR4 SCP2 C14orf180 EYA1 SLC22A23 DUS2 PGM2 RBBP6 PAM EFNB1 MYH10 ZBTB10 PITHD1 ASXL2 PFN2 SCD5 ANK2 CXXC4 PDE10A KIF22 TBX20 KCTD17 B2M PTPRS ENO1 MIDEAS PARP2 SNRPA1 CELSR2 GRIA3 CDC45 VCP SMC5 ACAT2 SPDYA HS3ST4 PALM2AKAP2 TFDP1 CALB1 RAPGEF6 NPIPB4 NXT2 TTYH3 NCAPD2 INTS6 TMTC4 VAX2 ARID3A CTRL DGKH PDPR SLC35E4 USP5 OAT SCD PLXND1 APLP2 DEPDC7 PIK3CA ROBO1 MIF FBXO3 EFR3B NSMCE4A USP39 CCDC177 OLFM1 RP2 CNNM3 SLC71A1 WWOX H2AC17 DRC2 CNIH2 RTL1 SMAD9 PDK1 DAAM1 SUN2 PUS7L CCDC77 GLRA1 ULK2 GTSE1 GPRASP3 MBTD1 TENM4 CIP2A SESN3 MRTFB FGF17 CLSPN SNRNP27 G0S2 ST6GAL1 RTN2 NAV1 CTNNAL1 SP1 VRK1 SMC4 PRSS12 SLC71A2 PUS7 KCTD12 SPTSSB EMP2 KIF11 HMGCR DMXL2 TYMS MBP DEPDC1B SDHA HOXD1 TXNDC16 ANXA2 NUP85 JPH1 SCAI PHLDB2 HSPBAP1 PEPD DDX11 NAA16 WDR90 MTCL2 CNTF FLI1 NBEA CDKN2D DNAJC9 RNF150 PRDM10 SLC16A1 RBM19 MCM2 ZNF117 PTBP1 ZNF813 FIRRM CRYZ HMGN2 NDUFB2 SIVA1 MAP2K3 TMSB15A BUB1B H2AC7 DST CNNM1 GPSM2 TOP1 CD46 WDR36 NFKBIE POLE3 BCL9 PMP22 TTC33 ZNF536 LIMCH1 PLK1 PSMB3 PRIM2 TNFRSF6B TTLL5 AFG2A LY6G5C POFUT4 NDUFA2 ORC1 XPO1 AKAP13 GAS1 RIBC1 SLC37A4 ID1 HYCC1 TULP3 INTS13 TET1 ADAMTS1 FRYL HSP90AA1 RRP12 GINS4 ADAM23 ZNF100 SORT1 RAI14 RAB3C REEP4 RUMY2 KIAA1328 UTRN CDCA8 FZD3 PPP1R12B TSPAN14 BRI3BP TP53BP1 RAD51AP1 MTR STXBP4 RBFOX2 TAOK1 CMTR1 UBR5 ERI1 MCM5 LIMA1 KCNV2 CAT GOLIM4 COL4A2 GPR139 CARTPT TUBB CHRNA7
